Paper: PMC10986910
Source: Rummagene, which extracts columns of genes from supplementary tables. Genes are given as human symbols even where the study used another organism, and not in the table's order.

Column: medi-102-e36520.nxml-Table_1-Gene
Genes (12): RPLP0 RPS24 RPL34 COX7B NDUFB11 RPS29 RPL9 RPS15A RPS27L FAU RPL27 RPL31
